Paper: PMC9325856
Gene lists read by software from the paper's tables and supplementary files (Rummagene). Names were converted to human gene symbols, whatever the organism studied; row order is not kept.

Column: 417_2021_5544_MOESM1_ESM.docx-0-Acronym
Caption: Details of **1**  Supplementary file1 (DOCX 678 KB)
Genes (5): TRIM63 TPT1 RPE SRF SHROOM3
